Paper: PMC13057473
Gene lists read by software from the paper's tables and supplementary files (Rummagene). Names were converted to human gene symbols, whatever the organism studied; row order is not kept.

Column: 42003_2026_9962_MOESM3_ESM.xlsx-Source_data_for_Figure_5E-Target_ID; 42003_2026_9962_MOESM3_ESM.xlsx-Source_data_for_Figure_5G-Unnamed_0; 42003_2026_9962_MOESM3_ESM.xlsx-Source_data_for_Figure_S5F-Target_ID
Genes (9): ZFX, MYCN, SOX2, SMAD1, CTCF, NANOG, KLF4, ESRRB, STAT3
